Paper: PMC6314520
Gene lists read by software from the paper's tables and supplementary files (Rummagene). Names were converted to human gene symbols, whatever the organism studied; row order is not kept.

Column: JEM_20181483_TableS2.xls-Table_S2a-Table_S2a_Differentially_expressed_genes_between_MAIT_and_conventional_T_cells_from_the_blood
Caption: Table S2 (Excel file)
Genes (443): CYP4F22, MKNK1, ITPRIP, BCL2L1, RTN4R, CARD11, PPBP, FAH, PHTF1, GALNT3, H2AC6, POC1B, SLC15A4, CCL5, CD244, PCNX3, CTSH, LGR6, TBX21, SESN2, FRMD4B, IL4I1, CSNK1G3, SPTSSB, H2AC19, ZFP36, FBP1, GNG11, ARL14EP, GATA6, MPP1, SCART1, CD7, AGAP1, CD160, IL23R, ELOVL6, MMD, KLRB1, EFHD2, DLG5, RGS9, ADAM12, SAMD3, B4GALT5, SOX13, DOLPP1, FHL3, LYST, KAT2A, SCD, CPNE2, FOXO4, KLRC4-KLRK1, TESK1, H2BC21, ABCA2, PLEK, ANKRD37, MPZL3, MIGA2, PRR5, CEBPD, SLK, FLT4, CD63, YWHAH, VPS37B, DAB2IP, GK5, EMCN, DDIT4, PRDM1, ABCF2, ROR2, LUZP1, SEMA7A, ICAM1, PTCH1, TNFRSF1A, BHLHE40, MYO1D, CREB3L2, IL2RB, ACAA2, GNGT2, NCS1, DBN1, HCST, RGS3, NFIL3, SEMA4A, YRDC, RAB9A, CHST12, PDLIM7, B4GALT1, CST7, TANC2, SATB1, SRGN, S1PR5, TSPOAP1, PNP, TGFBR3, MYBL1, CASP1, TMPRSS3, JAML, TMIGD2, CD8A, TNFSF14, TMEM109, ELOVL4, PRNP, PRSS35, USP13, GBP5, XBP1, IRAK2, CSRNP1, IGFBP4, TENT5C, ABHD15, NRIP1, ACTN4, CYRIB, RYR1, SIPA1L1, SPOCK2, CXCR4, QTMAN, TMEM117, MVB12B, MAF, RARG, COL5A3, CRTAM, SH2D2A, ST3GAL4, PECAM1, LTK, EEF1AKMT3, MCTP2, TSC22D1, HSH2D, VAV2, PHLDA1, IER5, HOPX, SPIDR, CTSA, RAB27A, B3GALT2, SLC20A1, PAFAH2, KLRD1, SMAD7, POFUT4, AOAH, CNR2, CSNK1E, IRF8, UAP1, DNAJC1, NR4A3, OSBPL9, ERMP1, PPP2R2B, PLEKHA7, GTF3C1, GZMA, PDK3, CD69, MXRA7, GPR35, IKZF2, ITGA2B, IL18R1, MICAL2, SIPA1L2, EOMES, MYO1F, TTC16, IL18RAP, MRPL10, NCAM1, FNDC3B, NTN4, GAB3, SYTL3, H3C10, CDKN1A, TPM2, LYAR, JUNB, INPP5B, ABTB3, PTMS, SPARC, TPD52, ARHGAP10, TMEM171, CYTH3, SMARCD3, TP53I11, HLTF, RUNX2, MAN1A1, TSEN54, MATN2, ABCD1, KDSR, GLA, SOCS3, TBC1D31, UBXN10, ENPP4, NFKBIA, DPP4, PTGDR, SCRN1, RUNX3, NR1D1, PIP4K2A, SNTA1, COLQ, CA2, RHOC, AVPI1, FOSB, GPR68, CXXC5, PROCR, TLE1, GPR171, FKBP11, IL12RB2, CFH, TNF, SLC4A10, GPR65, RRAS2, TMEM71, PERP, PMAIP1, GLCCI1, ERGIC1, CACNA2D2, WNT11, STN1, SPATS2L, KLRF1, PLEKHA5, TXNDC5, C2CD4D, HELZ, LYN, CEBPA, ARPC5L, CCR5, PSMG3, GALNT4, AREG, CLIC3, FAM3C, C11orf21, SYTL2, OGFRL1, SIPA1, CHD9, ERN1, DERL1, CCR6, PVRIG, CTNNBIP1, TANC1, KLRC1, SLC35B1, CCR1, KLRG1, SCCPDH, UBAP1, CDC42EP3, CRACR2A, CDC73, FAM43A, FOS, PIK3R3, CCL4, ELL, KIF5C, RAB18, IKBIP, HLA-DMB, GYG1, CRAT, MBD3, PRKAR2B, CAVIN2, CACNA2D4, SKIL, MATK, TDRKH, COL6A2, SLC4A4, SPRY2, CCDC107, ID2, CXCR6, CAPN12, UTRN, MYLIP, BABAM2, SLC9A1, SESN1, CYB5A, PDE8A, CTSC, COL5A1, PLCB1, PLK2, CD72, ATF7IP2, CDHR1, MPST, PER1, FBXO6, GZMM, RHBDF2, DUSP2, ITCH, CTSW, ZNF853, MAP3K8, MYLK, ABHD17A, WHRN, SLAMF7, EDEM2, TYROBP, F2R, STOM, TXK, PLXND1, NR4A2, P3H3, PIK3AP1, RORA, PARP8, CLU, ME1, APOBR, PRKD3, NMUR1, SPON1, SPRY1, ADGRG5, ALOX5AP, DDAH2, IL15RA, YWHAQ, ABCB1, RGS2, GALNT1, B3GNT8, RORC, PDGFD, TENT5A, VLDLR, APOBEC3G, IMPA1, GALC, CCR2, SETD7, PDHB, ST3GAL5, TSPAN32, PLAAT3, FHIP1B, ATP2A2, FEZ1, EIF4A1, KLRK1, SKAP2, LPCAT1, TPBG, CIDEB, CBLB, MTFP1, RASSF1, A2M, UCK2, FOSL2, OSM, GCHFR, RIMS3, KYNU, ITGB3, DUSP1, ZBTB16, ENPP5, EVA1C, CDYL, PLCXD2, TSPAN15, IFNGR1, LST1, REC8, CDK2AP1, ZNF331, AGTRAP, DMKN, TOGARAM2, PHACTR2, ADAP1, PRF1, GZMK, ATP10D, SPTY2D1, NKG7, OSBPL5, NCR3, C3AR1, BLK, MPPED2, ARL4C, PF4, CERK, LAG3, ARHGEF39, ITPRIPL1, P2RY14, NCR3LG1, TUBB1, FASLG, TSPAN3, RBM24, FURIN, ABI3, ADRB2, ETV3, APMAP

Column: JEM_20181483_TableS2.xls-Table_S2b-Table_S2a_Differentially_expressed_genes_between_MAIT_and_conventional_T_cells_from_the_liver
Caption: Table S2 (Excel file)
Genes (453): B3GLCT, NRIP1, PDK3, TTYH2, AIF1, ENC1, ATXN7L1, FAM43A, GALC, ME1, MSL3, SPIN2B, SPG11, ARHGEF19, IRF8, ARL14EP, COL6A2, GCSAM, PIK3R3, DHRS7, MYCL, NAP1L4, CLN5, TUBA1C, IL10RA, NCOA7, CACNA1I, CD84, SLC4A7, TP53I13, TRPS1, IER5, G3BP2, DHCR24, KLRB1, CCDC107, RASGRF2, BCL2A1, MKNK1, CSF2RB, XCL2, ATG4D, DYNC1H1, FYB1, RGS12, IRAK2, HENMT1, HELLS, AMIGO2, SMIM3, INPP5B, DPYSL2, S1PR5, PTTG1, TNRC6C, CCDC141, ITGAL, CD200R1, CEBPD, CD74, TDRKH, FBLN7, TSPAN3, CD2, NDC80, GADD45B, FCRL6, NFKBIZ, GGT7, RUNX2, DMKN, TNFSF13, ENTPD1, TSPAN14, GK, IL6R, MRPS9, SLC15A4, GRK5, FOXP3, IMPDH1, DUSP18, MAL, ITGAM, SUSD3, B3GNT8, MEOX1, ZBED1, CBX3, ELOVL4, EVI2B, DUSP4, GRWD1, SELL, YBX3, SLC9A7, SRRT, ARID5B, KRT1, TAF1B, RIOK1, PELI1, GMNN, ANKZF1, TPRG1, SEC14L1, SQSTM1, SPIN3, IFI16, KIF5C, ZC2HC1A, MAN1A1, ID3, ZBP1, SMC4, DGKA, HTT, TAB2, IKZF4, CDCA7, TNIP3, RELB, CTLA4, ADRB2, ADAM23, COTL1, SMARCD3, LANCL2, GPR155, LTA4H, TSHZ2, MS4A6A, SELENOT, CD4, SUSD4, FCGR3A, LEF1, CXCR5, HOPX, CRAT, NACC2, TNIP1, ANKRD26, THEM6, ZBTB43, DTHD1, CLEC7A, CCDC69, TACC3, BIN2, SERINC5, TAF6L, CFL2, TMIGD2, CTSH, TMEM171, SCCPDH, RFTN1, HLA-DPA1, TSPAN15, LGR6, IFNGR1, CES4A, CEP68, IER3, CKAP2, CCR8, LIMS1, ABHD15, PHACTR2, CCDC14, TSPAN2, SFXN1, DBN1, KCNN4, CMTM7, LIMS2, TXK, SNTB1, SATB1, RBM24, ZNF22, BLK, SYT11, RARG, LMCD1, POLR3B, RTKN2, MOB3C, SLF1, MYC, HMGB2, DOK2, LTB, TTN, MAP3K14, HILPDA, PFKFB3, TNFRSF1A, ATF7IP2, CXXC5, STING1, DNMT3A, PDIA3, LTA, TAF2, JAML, PHTF1, PCED1B, HLA-DRA, PRNP, CD82, POLD2, TMEM192, PKIA, GPR146, PHLDB2, ITM2A, TOX2, EVL, CHD4, MPPED2, PPT2, BABAM2, FEZ1, EPB41L4A, WWC2, ITGA4, AAGAB, CARD11, ADCY3, MED15, FOXN2, MMD, ANKRD55, RAB18, ZNF236, RGPD1, SND1, PCNX3, RGS3, IDH2, FAR2, NUP62, RSBN1, ARL6IP5, CCM2, AP3M2, SAMSN1, ARID3A, TIGIT, PARD6G, CSGALNACT1, ITK, NFKBID, CA2, MAEA, ZC3H12D, GCNT1, ZNF563, NR4A1, NCR3, CD244, GPR35, SPATS2L, MCM5, TNFRSF25, PRR5, PPP1R15A, ELOA, CD83, EMB, CYSLTR1, FLT4, GEMIN8, FOXP1, EDEM2, SCRN1, ICA1, ABHD8, PIK3AP1, KIAA0513, ITGB1, TYROBP, UEVLD, NEFL, NR3C1, ICAM1, DYNLT3, SMYD4, ROR2, APBA2, NOLC1, KLRF1, TBC1D4, IDH1, MLLT3, HLA-DPB1, NINJ1, GOLGA7, ARMH1, AKTIP, LDLRAP1, LIMA1, HLA-DQA1, UBAP1, PROCR, CHD9, ARHGEF4, ERGIC1, GIMAP7, HELZ, FBXO32, HLA-DRB3, AQP3, CD69, RASGRP2, RRAS2, XPR1, CAMK1, SH3TC1, CTSA, GTF3C1, AFF3, MRPS18A, FHIT, PTGDR2, ACSS2, RIC3, TNFRSF10D, CTSF, BTLA, ST3GAL4, TBC1D31, PRF1, SPON1, RGPD2, SKAP2, IKBKE, RTL6, CHST10, BCL2L13, HSH2D, FURIN, CAPN12, STT3A, BOP1, CD5, FCRL3, CA5B, FLNB, TPM1, LYN, PI16, MTFP1, NCR3LG1, EEIG1, TMEM38B, C11orf21, CERKL, COL6A1, KARS1, USP6NL, JAKMIP2, MCOLN2, SIPA1, STN1, TSPAN32, PHF19, SLC25A25, TNFRSF10A, LMAN2L, MAGEH1, CXCR3, VHL, S100B, ADGRG5, FBXL14, CACNA2D2, CFAP20, EHD1, MVB12B, SESTD1, NFKBIA, KLRG1, MCUB, KBTBD11, VSIG1, MYBL1, HACL2, ARHGAP10, IFT140, OSBPL5, WNT7A, SMIM30, RXYLT1, CCR4, EMCN, RILPL2, NF1, FBXL8, CX3CR1, SRSF8, ADTRP, LRRN3, RMND5B, XCL1, BEX3, CUL1, SMS, NTN4, SRD5A1, CASP6, EMILIN2, JPT1, PLEKHG3, AMPD2, CORO1B, ATP1B3, CTSB, MATK, ABO, DRC9, ZNF778, LDHB, GATA6, RORC, SAP30, NFKBIE, ABCB1, PRR7, VWA5A, CCR10, ADGRG1, LGALS1, MAP3K8, TGFBR1, F5, RAP1GAP2, MPHOSPH8, AXIN2, ZC3H12A, SPTSSB, TIMP1, LDLRAD4, RORA, ZNF683, ABHD2, P4HB, SESN3, SYTL2, GRAP, HLA-DMA
